Gene lists read by software from the paper's tables and supplementary files (Rummagene). Names were converted to human gene symbols, whatever the organism studied; row order is not kept.

Genes (10): RSAD2, USP18, PARP9, MX1, IFIT1, IFITM1, IFI44L, PLSCR1, STAT3, ZPBP2
Column: annrheumdis-2015-208659.nxml--Gene_symbol
Caption: loci (metQTL), was identified for all pSS risk loci (in total 36 679 metQTL). **Table 4**  Methylation quantitative trait loci (metQTL) of genetic variants associated with primary Sjögren's syndrome (pSS) at genome-wide significance and the DNA methylation association of the most significant metQTL CpG siteDDX6-CXCR5FAM167A-BLKIL12AIRF5-TNPO3STAT4TNIP1HLA-DRAHLA-DQB1HLA-DQA1

Genes (6): TNIP1, HLA-DQA1, HLA-DQB1, HLA-DRA, STAT4, IL12A
Column: annrheumdis-2015-208659.nxml--Gene_locus

Paper: PMC5099203
